Paper: PMC8111747
Source: Rummagene, which extracts columns of genes from supplementary tables. Genes are given as human symbols even where the study used another organism, and not in the table's order.

Column: 12860_2021_Article_366.nxml--Gene
Caption: control and measurement of the amount of total RNA were performed using a Nanodrop **2**  Primer sequences and amplicon sizes for each gene analysed in the studyCD34CD45CD73CD90CD105IL8TGFAACTB
Genes (7): ACTB, CD34, CXCL8, NT5E, PTPRC, TGFA, THY1
